Paper: PMC8477747
Gene lists read by software from the paper's tables and supplementary files (Rummagene). Names were converted to human gene symbols, whatever the organism studied; row order is not kept.

Column: antibodies-10-00035.nxml--Target
Caption: There were 23, 21, and 25 mabs for mouse, rat, and monkey, respectively. In **Table 1**  Name of the mabs used in the analysisHER-2VEGFHER2IgECD40RSVTNFEGFTNFαCD4neuropilin-1IL-1βMETIL-13PD-1IL-4CD20
Genes (10): ERBB2, CD4, EGF, MET, TNF, NRP1, IL13, VEGFA, CD40, IL4
